Paper: PMC13692901
Source: Rummagene, which extracts columns of genes from supplementary tables. Genes are given as human symbols even where the study used another organism, and not in the table's order.

Column: 12916_2026_5066_MOESM2_ESM.xlsx-Table_S3_eQTLGen_FDR_TWMR-Unnamed_1; 12916_2026_5066_MOESM2_ESM.xlsx-Table_S6_Evidence_tiers-Unnamed_2
Genes (928): MMACHC ANKZF1 PTGES3 THOC5 H2AJ PRKAR2A INKA1 DET1 TARBP2 THRB SLC71A1 DBT CXCR6 NIPSNAP2 ITGA9 DRG2 C14orf93 COXFA4L2 NOTCH2NLA RASIP1 GATD3 PSMC3 EIF3J SERPINC1 DDB2 P2RY2 SMIM19 LIN52 CUL7 RPL12 E2F2 RAI1 COQ10B MRTFA SIRT1 AASDHPPT MRE11 DPP3 ZER1 CHD1 ACAA1 SLC39A13 PPARG CYB561 KLHL18 USP37 ASGR2 CDK14 SNF8 DCBLD2 CD163L1 PTK2 PTP4A1 ALS2CL SESTD1 CMTR1 NELFB TRMT1L TMEM50A BATF3 SCAND1 LRRC8A NANOS1 YTHDF2 FNBP1L ARPC5 RTKN2 ANKRD44 UBE2E3 UBR5 THRAP3 LAMB1 CRTC1 CELSR3 SLC35G5 SRFBP1 C1orf122 ERAL1 CAPNS1 DAP3 NUP93 TTLL12 EYA3 MAU2 PIK3IP1 RFTN2 HERC2 CTSF FGD3 SPDYC DLG2 CDK19 FDPS SUSD2 ETFDH LASP1NB RABGAP1L MFSD8 CNN3 GNAQ EPM2A BAG6 RBMS2 SCAP ANKRD13D CCS OSGIN2 PIP4K2C LCAT PFKFB4 IGSF6 DNAJC24 DUSP11 DNAJC14 PAM MDH1 PLK2 RUNDC3B DLEU7 MMS19 DLK2 HEMK1 CCDC127 ZNF91 AP2A2 TRIP4 ZNF79 ANO10 GALNT1 AQP9 FAN1 RHOH EVI5 SPATS2L ABCD2 PTGFRN ADD3 LY9 LMAN2L HOOK2 AQP11 SYCE1L CCDC163 KCTD11 PRRC2A RPRD1B VPS33B TMEM119 ACTR1B GLIPR1L2 ZC3H10 PRSS50 KBTBD8 ACP2 NAA38 MLLT10 PEX2 PACC1 ACSM1 ACACA DNAJC9 MYRF RESF1 SCNM1 ANKRD36 SCRN1 PRADC1 ARMC1 CACNB4 IKZF4 EPM2AIP1 ATXN1L LIN7A SLC6A9 ADORA2A MNAT1 STAG1 TFG DNAJC3 DLG1 LRRFIP2 GOLGB1 DRAP1 RPL13 ERGIC3 TPPP3 MC1R COQ8A GSTK1 NEK4 ABCB1 CARD6 ANKRD36C ATP6V0E2 ARFGEF1 ZNF791 PPIP5K2 COPZ2 ATPAF2 GPAT2 CCDC7 GAL3ST4 PFN1 MACIR TFR2 LRRC1 NFIB FAM216A IL1R1 WDR27 BTN3A3 SUPT7L ACTN3 METTL9 DAGLA ZNF592 AKIRIN2 COX18 JMJD4 XKR6 ABCA13 SNRPF ZNF292 POLG APP CCDC18 KALRN PIH1D1 RRP36 NACA CENPH TMPPE RBM8A LACTB2 VGLL4 SEMA6C EMG1 DNA2 DARS1 AP3B2 TESMIN CEP57L1 PAFAH2 GIGYF1 PIAS4 PARG ANP32B ZNF322 NUTM2E METTL21A NEK7 TANK GATAD2B PROS1 GRM2 CC2D2A ZBTB32 SLC26A6 TRIM10 PPARD DEPDC5 CPNE1 TTLL4 RBMS1 ATG14 GIMAP6 MIB1 SSRP1 DYNLT5 FASTKD2 UNC50 POMC CES4A FAM167A OR2B6 RALGAPA1 AANAT ZNF232 H2BC5 MIER1 STAT2 CCDC125 CNTLN PVRIG TANC2 PELI3 KMT5A FOXO1 COPG1 TMEM38A FAIM KNSTRN MACO1 CA8 IGF2R PIGO UXS1 CHCHD2 TTLL3 DDR1 GBA1 RFC1 PRSS16 DHPS LYG1 MZT2A NDFIP2 ZNF254 YTHDF3 ARF4 ZSCAN2 PTRH2 BUD23 CLN5 RAD17 ANKRD13A PPP4C ATP6V1G2 SYNE2 ITPRIP HNRNPH3 GAPVD1 H2AC8 CERS5 NBN MDN1 EFR3B MTF2 CASP8AP2 NTAN1 PTK2B ZNF138 SEC31B RAB8A TCTN2 AOPEP RNASEH2A GPX1 BEND5 IL16 MAP3K6 INTS9 ACVR2A MUC4 IFT172 CACYBP CNPY4 SUCLG2 GOLGA6L9 HSDL2 EP300 TP53BP2 UGP2 CRACDL MFAP1 SCYL3 HMGN4 ZNF266 POLR2J3 JUP DCUN1D5 CCDC141 H3C6 YPEL3 C12orf76 UBA7 ATP5MK TNKS2 ZKSCAN5 UBA5 SNAP47 ANGPT1 WDR83 ZKSCAN7 MRPS7 SPINK8 CCDC66 KIFC2 AMN PSMD3 MRPS16 DDAH2 MARCHF7 RNF123 FAM162A BRK1 TMTC2 SETD2 ISL2 MPHOSPH9 CNOT9 RSRP1 TRIM38 P4HA1 USP8 RABEP1 LTA MAP2K5 SIPA1 VCL COQ4 CTSA STARD10 POLD4 SNX2 SLC35A1 DDX31 CTNNB1 NEMP1 TASOR LINGO4 RNF39 USP6NL SPON2 CFAP44 DNAJC30 DYNC2H1 ERCC8 LAMTOR3 IDUA S100A11 SCAF11 TNF FZD7 G3BP2 ZMYM1 APEH GSTO2 UCHL5 NMB MAN2B1 HLA-DRB1 ST3GAL2 PSTPIP2 SKOR1 PANX1 DCK WNT6 BIRC6 OGFOD2 PROSER3 CPEB2 KCNG2 TMEM127 METTL6 SPRED1 IFRD2 CALB1 CDC25A SYT11 GTPBP10 SLC27A3 GLIPR1L1 TTC21B CAMTA2 GBE1 ARID3B NME6 PPP2R3A H2AZ1 RANBP2 SDHAF4 MARCHF3 IMPDH2 HDGFL3 BCAS2 CDC42SE1 PTPRJ FBXO30 RAB23 NOC3L YIPF5 HNRNPUL2 UBAP1 IL21R ZFYVE19 SPOUT1 CR1L HLA-B CLK4 NACAD PINX1 NUP88 ITIH3 FANCE ADD1 SPATC1 PCED1A DR1 NRXN1 SERF1B STAB1 HOMER2 ZNF66 DPH6 KIF1C DNAJC28 PLEKHA8 PRKAG3 ZNF574 PRAG1 MAPK3 MST1R PARN MARCHF8 THAP8 SDCCAG8 SESN1 ABCB9 SMPD3 SFI1 AMT PHTF2 B3GNT9 DRC3 PTPN12 OSBPL6 HEXIM2 IL11RA VPS13B HMGCR CHCHD3 PRR13 RBM6 LRRC37A2 PSPH RBM15B ZNF490 TNXB TBX6 NCOA1 HIKESHI PHF20 GUSB NLRC4 UBE2Q2 ZNF7 SWT1 USP3 SUDS3 ZNF287 SPAG1 OSBPL9 URM1 TANGO6 BLTP1 OLFM2 TEFM TLK1 KLC1 CNIH4 LDB1 COL17A1 SFMBT1 GALK2 ENTREP3 KCTD13 ABI3BP ZNF34 NIP7 ZNF562 POC5 MAPKAPK3 CD164 CLDN12 ZNF776 ALG10 GALNT3 CLSTN3 ERMP1 RABEPK UFSP1 ZKSCAN3 ATL3 KANSL3 PLEKHN1 C1RL SP1 ZDHHC5 CYB5B BFAR STOML2 PEX14 GNAI3 PRDX6 PRMT7 ARPP19 SF3B1 ACTG2 PIK3CB TMEM120A RPAP2 MYO19 RBFOX2 HCN3 ZNF35 MED17 MED19 ZNF256 ABCD3 MSL1 CCT8 CYB561D2 ELOVL7 PARP8 PISD UACA BTD CRPPA RIT1 CYTH1 MYO1A MRPL33 KATNIP RNF185 SMC5 BLVRA PAN2 H4C12 ST8SIA1 BTAF1 DEPDC1B LRFN4 LRRC46 DOCK7 UBXN8 DFFA NFATC3 DOCK3 TTC16 CNR2 EXOSC8 SPATA33 BRD10 NDUFS8 PTPMT1 GNL3 MSRA ZNF726 TRIM47 FANCD2 TCF12 BSN PTBP2 CASP10 CD86 ZFP64 FAM234A UQCC1 RASA4 POLDIP2 SZT2 DCTN3 CDC37 ZNF329 MBD2 HLA-DRB5 COLQ CHRNA10 TMIE MYO1B DCTN2 CLCN3 SFXN3 SLC16A7 FAM117B AOAH COA5 SLC22A17 ZFP57 SNAPC5 BMPR2 MRPS31 ATP13A1 STIMATE LRRC70 DNAJC13 BBS1 SOCS2 HIGD1A FBXL15 PPP1R14B OTX1 ZZEF1 MTLN C6orf120 CENPP ATM ZNF713 ABHD18 NAA35 DYNC1LI2 ZNF540 PHKG1 NMNAT3 CEP19 OAS1 ADPRH GOT1 LIMK2 SCAMP1 HYCC2 AK9 HGSNAT RNF4 TM9SF2 SLC25A19 CHTOP NDUFAF2 ZBTB48 SECISBP2L RASAL2 DECR1 SPACDR STK36 OXCT2 BAG2 FDFT1 TMCC1 MFHAS1 SAV1 LOX DENND4B SPATA32 MS4A14 ANAPC7 ZKSCAN4 POGLUT3 CLEC3B ICA1L CYP4F22 MOSPD3 FHOD1 SLC30A7 MRPS6 ACOX1 ALG5 FBXL20 CENPF CEP57 ZCCHC7 CTNNAL1 SMAP1 RBPJ SLC75A1 CEP250 MTMR9 CCDC15 PLEKHG4 EHMT2 ACAP1 INO80E ZSCAN16 CYP27A1 RARS2 VPS28 H1-10 NUDT13 SCAPER SMIM29 MED1 ARHGAP27 INCA1 HP MST1 EAF1 CTSS GGTA1 FBXL22 FOXN2 MRPL10 CLDN10 OTUD6B MINDY3 SPATA2L BTN3A2 KIAA1586 SLC7A8 RHOC LRRC39 ADSL MRM2 SLC71A2 SLC2A8 RPN1 C3orf18 ZNF202 USP1 RNF215 MCTP1 ADAMTSL4 PTPN23 HYAL3 LY6G6C UQCRC2 KLHL20 CFAP418 EPHB4 PCBP3 SLC25A3 OBI1 FCRL2 GOLGA4 AP1G1 CMTM6 TMX2 SMPDL3A EEA1 C6orf163 DAZAP2 ATG7 PLCD4 SUSD4 RNF141 DOCK2 ZNF397 OCIAD1 SNRK BCL7C ABRAXAS2 TM4SF19 ECD RHBDD2 SDS TYW1B CLIC4 EVA1B KBTBD3 ETFA PRDX1 GPC2 ARL6IP4 IST1 GPR65 CDK12 BAZ2A H2BC17 FAM149B1 ARID2 MOK MBD4 TADA3 SERPING1 L3MBTL3 RHBDD3 ATRIP SDK1 BLM SPRYD4 PAIP2B USP34 CASKIN2 UPB1 NOL8 HSPE1 HPF1 CERT1 MON1B ITFG1 CEP83 PPME1 LIPA MRPL15 NKTR POR CYP17A1 WDPCP TCF25 TAF9 COL6A1 TPCN1 PRDX5 ATF1 CDKN2C RASGRP4 MON1A DIMT1 TRAPPC14 AGBL2 WNK1 MRPS14 PGBD1 HLA-C SMC6 GCN1 ZNF514 ELP6 MFSD1 FHIP1A MAP4 CCDC88A PCOLCE IVD ALDH8A1 NICN1 ZNF589 SLC12A4 MLH1 NPM3 IL1R2 VCP NPM1 SFTPD SLC25A15 PIK3C2A TMEM60 HMGN1 MTARC1 FAM53C FBN1 STIM1 CFAP70 CNPY2 PLXND1 MTX1 SALL4 KIF2A SPIB PRRT1 RSBN1L BLK TCTA POLR3E TCTN1 NUP85 HLA-G SLC35C1 BECN1

Column: 12916_2026_5066_MOESM2_ESM.xlsx-Table_S3_eQTLGen_FDR_TWMR-Unnamed_2; 12916_2026_5066_MOESM2_ESM.xlsx-Table_S6_Evidence_tiers-Unnamed_3; 12916_2026_5066_MOESM2_ESM.xlsx-Table_S18_Subtype_analysis-Unnamed_1
Genes (910): CALB1 ZSCAN26 ZNF79 CLIC4 E2F2 HNRNPH3 CERS5 EPHB4 SOCS2 GIMAP6 LIN52 SMAP1 COX18 SLC39A13 CASKIN2 ITGA9 EYA3 ACP2 GGTA1 NDFIP2 HPF1 SLC35A1 ETFDH AQP11 PIAS4 ZNF726 CES4A ACAP1 ERMP1 MIB1 DDB2 CCDC18 MMACHC ANP32B MNAT1 MACO1 IKZF4 ETFA ZNF791 NTAN1 CNPY4 NMB ZNF562 NIPSNAP2 OR2B6 ITPRIP MIER1 PSMC3 RNASEH2A CXCR6 MOSPD3 ARMC1 IL21R KANSL3 TBX6 BLVRA ATG7 CCDC66 TRMT1L NDUFS8 FANCD2 ZKSCAN5 LCAT CCDC127 CFAP418 TMX2 L3MBTL3 CLN5 ALDH8A1 OSGIN2 COQ10B ERAL1 RANBP2 PPP4C CASP10 ACSM1 RBMS2 RFC1 NACAD MSL1 SIRT1 SEC31B SLC71A2 PGBD1 ATL3 RASA4 ALG10 TTC16 DRC3 ARID3B MAN2B1 RABEPK DOCK7 DNAJC28 MED1 EVI5 MYO1B PIK3IP1 SUCLG2 TADA3 PRSS16 PTBP2 METTL21A EP300 ACTR1B SUSD4 INO80E KIAA1586 TNXB TMIE SCAMP1 LRRC37A2 TRIM38 PTGES3 LRRC39 RAB23 DRG2 RSRP1 RFTN2 SUSD2 COL17A1 SKOR1 SDHAF4 BAZ2A GPX1 SLC35C1 KNSTRN RSBN1L TCTN1 SLC25A3 LRRC1 NUP85 STIM1 PARP8 IL1R2 ZSCAN16 MARCHF8 CUL7 SESTD1 DCBLD2 PRADC1 PEX14 DUSP11 IFRD2 RBPJ MTF2 PIP4K2C NACA TRIP4 BMPR2 UXS1 SRFBP1 SLC71A1 LDB1 YPEL3 CNPY2 ZKSCAN3 PARG EHMT2 MACIR POLR3E CHCHD3 BLM PTPRJ PANX1 RASAL2 SPAG1 MAP2K5 CD164 OCIAD1 COL6A1 ABCA13 BIRC6 INKA1 IGF2R APEH MC1R ELP6 SERPINC1 STK36 OBI1 GATD3 STAB1 CTNNB1 UBE2Q2 EPM2A ZNF35 FAM53C POLG ZNF202 DET1 ZKSCAN7 PLEKHG4 SALL4 BLK EVA1B PIK3C2A SPATS2L ARF4 RAD17 ZC3H10 MCTP1 FZD7 AGBL2 SMPDL3A GAL3ST4 OLFM2 PLEKHN1 CEP57L1 CYB5B SNRPF CCS DNAJC14 UQCRC2 GUSB MMS19 GNAI3 USP37 SMC6 PLEKHA8 CHCHD2 ZNF266 UBXN8 RESF1 TCF25 SLC35G5 G3BP2 GPR65 ZCCHC7 URM1 BTN3A3 CYP27A1 AMN KLHL20 NPM3 TTC21B RRP36 ELOVL7 ZFYVE19 DIMT1 MYO1A OTX1 LYG1 RIT1 FHOD1 ANGPT1 FASTKD2 C6orf120 GPC2 EEA1 GSTK1 GLIPR1L1 KBTBD3 BUD23 CEP57 CARD6 ZBTB48 SNRK CLK4 MZT2A TMEM119 LAMTOR3 IL16 FAM234A CRPPA TANC2 AMT UGP2 CLEC3B LIN7A SESN1 ANKRD36C IL1R1 CHD1 MTMR9 GBE1 MON1B DYNC2H1 PSPH DECR1 MST1R FAM167A ATP5MK NEK7 RHBDD3 ZNF592 LIMK2 TNF FAM117B PINX1 ZER1 AP2A2 SPON2 DCUN1D5 ICA1L PCED1A ARPC5 PTK2 CYP4F22 SFMBT1 CTSA ST8SIA1 SPDYC USP8 PPP2R3A HEMK1 TANK CYB561 BECN1 FOXO1 KIFC2 RABEP1 POR PIK3CB ZNF713 IDUA FCRL2 STAT2 CNR2 PCBP3 DCK MDN1 UCHL5 YIPF5 MRTFA PAN2 NOC3L EAF1 RNF39 ANO10 RPN1 HSPE1 SMPD3 OGFOD2 LOX GCN1 DOCK2 DRAP1 TM4SF19 GALK2 NBN JUP CNIH4 IVD BTAF1 TTLL12 ACOX1 GATAD2B OXCT2 LRRFIP2 ANKZF1 ABI3BP CTNNAL1 CYB561D2 PAIP2B HIKESHI DNAJC30 NANOS1 DNA2 CCDC125 COA5 SDK1 ANKRD36 COPG1 DFFA OSBPL9 ALS2CL DOCK3 ST3GAL2 CPNE1 VCL MRM2 BSN ABCB1 IFT172 H1-10 HNRNPUL2 CCT8 PIGO CHRNA10 WDR83 ZNF574 AKIRIN2 ZSCAN2 B3GNT9 SF3B1 SPIB ZMYM1 SCRN1 MAP4 SFTPD AK6 ANKRD44 PIH1D1 PRDX6 GPAT2 NICN1 DEPDC5 EFR3B ATM PFN1 USP34 BLTP1 BTN3A2 ANKRD13A ARPP19 STARD10 ATRIP TASOR MPHOSPH9 MBD2 MARCHF7 ZNF589 ABCD3 DNAJC13 KLC1 NLRC4 TMEM120A TRAPPC14 MARCHF3 MTARC1 PEX2 SAV1 MAPKAPK3 CEP19 DPP3 RPL12 CERT1 CTSF RASIP1 CACYBP TPPP3 PHF20 NFIB ZNF287 SLC26A6 DDAH2 SFI1 ZFP57 SIPA1 PAM MRPS6 ARL6IP4 ANKRD13D MAPK3 UBA5 THRAP3 CENPF NCOA1 TESMIN YTHDF3 CDC42SE1 WDPCP KLHL18 XKR6 CYP17A1 FOXN2 HOMER2 MED19 ANAPC7 SLC75A1 ERGIC3 MOK THRB GAPVD1 CPEB2 BCAS2 CDC37 DCTN2 RNF4 ZNF397 FBXL15 SZT2 RNF185 RPL13 IL11RA SSRP1 CHTOP GOT1 TCF12 SFXN3 ZNF66 POC5 APP GSTO2 PLCD4 AP3B2 MYRF CASP8AP2 PELI3 BRD10 ATPAF2 PTK2B MUC4 HYAL3 HLA-C PSTPIP2 WNT6 YTHDF2 SCAPER PCOLCE SLC27A3 ENTREP3 ACVR2A C12orf76 ERCC8 VCP CENPH SWT1 LACTB2 MINDY3 LRRC8A LY6G6C IST1 UBE2E3 MRPL15 UNC50 TANGO6 MAU2 PRR13 ATP6V0E2 CNTLN TCTA KMT5A CCDC15 OTUD6B SYT11 GTPBP10 HDGFL3 AQP9 ZNF138 BFAR CCDC88A ZFP64 COPZ2 PALS2 SLC25A19 SPATC1 NUP93 MBD4 LIPA MDH1 RAB8A HERC2 HGSNAT ACTG2 SCAND1 ZNF292 DARS1 SYCE1L FDPS DNAJC24 ADD1 CC2D2A AP1G1 SETD2 NPM1 FBXO30 ATXN1L GNAQ ADPRH KALRN KCTD11 LMAN2L NME6 NEK4 SERF1B CEP250 TTLL4 CYTH1 EIF3J PHTF2 RPAP2 PRDX1 GOLGA4 POLD4 TMEM50A C1orf122 POLDIP2 PTGFRN DLG2 NUTM2E AK9 ZNF256 SERPING1 LASP1NB KIF2A RBFOX2 EPM2AIP1 UACA FAN1 KCNG2 JMJD4 SLC22A17 BATF3 PSMD3 BCL7C REXO5 HMGN4 CELSR3 SMC5 PRMT7 THOC5 VPS28 PTPN23 TLK1 RARS2 PRDX5 VPS33B CLDN10 ABCB9 SNAP47 MTX1 ADD3 ZNF254 ZBTB32 HSDL2 UPB1 SDCCAG8 RHOC ZNF776 DPH6 HLA-DRB1 GIGYF1 COXFA4L2 ASGR2 SPRED1 METTL6 DEPDC1B BAG2 SLC25A15 ADAMTSL4 FNBP1L PTP4A1 P4HA1 KBTBD8 EXOSC8 MON1A CDKN2C PRRT1 LINGO4 FBXL20 NIP7 SPATA2L SUDS3 DAGLA COLQ ITIH3 LAMB1 ADSL H2AJ CRTC1 GRM2 PPIP5K2 MS4A14 ADORA2A EMG1 LRFN4 PROS1 SUPT7L LTA TRIM10 GOLGB1 SP1 C3orf18 GALNT3 ACAA1 SPATA33 SYNE2 RUNDC3B AOAH HCN3 RNF123 C6orf163 FAM216A PRRC2A PTPMT1 CENPP MRPL33 MAP3K6 UBA7 HLA-G PROSER3 MFHAS1 DYNLT5 SLC30A7 PLK2 SMIM19 LSM8 RHBDD2 DENND4B CCDC141 TM9SF2 ATG14 NFATC3 CEP83 TCTN2 HLA-B TEFM TPCN1 ATP13A1 ZNF7 ZNF91 HOOK2 TARBP2 MLLT10 INCA1 IMPDH2 ISL2 AANAT MFAP1 ACTN3 PRKAG3 CLCN3 TTLL3 NMNAT3 CAMTA2 ZNF514 WDR27 P2RY2 CDK19 C14orf93 VGLL4 DR1 H2BC5 ZZEF1 PTPN12 PAFAH2 DYNC1LI2 SMIM29 TFR2 DNAJC9 CFAP70 MRPS14 SCYL3 ARID2 TMEM127 CLDN12 ARFGEF1 STIMATE NRXN1 SPINK8 ZNF322 THAP8 CACNB4 ARHGAP27 SLC7A8 HLA-DRB5 CDC25A HMGCR COQ4 DLG1 ZKSCAN4 CDK12 RHOH RNF141 KATNIP SPRYD4 TFG ABCD2 USP3 CMTR1 UBR5 TRIM47 PTRH2 CRACDL DNAJC3 INTS9 GALNT1 CAPNS1 ABRAXAS2 BTD CDK14 RALGAPA1 PRKAR2A TMTC2 TMCC1 ZNF490 CR1L CCDC7 CMTM6 HYCC2 ZNF232 DLEU7 NKTR COQ8A PLXND1 BBS1 MRPS7 SPOUT1 ZDHHC5 NDUFAF2 SPATA32 RBM6 UQCC1 RASGRP4 POGLUT3 MSRA TMEM38A BRK1 H2AZ1 DLK2 AASDHPPT TP53BP2 DHPS FGD3 PPP1R14B SLC6A9 ECD FANCE FAM149B1 KIF1C ZNF329 GBA1 DBT FBXL22 WNK1 STAG1 SECISBP2L RAI1 NOL8 SCAF11 FDFT1 MED17 BAG6 RPRD1B MRPS31 ITFG1 CA8 STOML2 FBN1 USP1 ZNF34 ATP6V1G2 PHKG1 PPME1 UBAP1 MLH1 GLIPR1L2 CTSS MRPS16 BEND5 DCTN3 ALG5 RTKN2 RBMS1 MTLN NAA35 RABGAP1L SLC12A4 SCAP SLC2A8 DAZAP2 LRRC70 DDR1 LRRC46 AOPEP MRPL10 CNOT9 CLSTN3 CD86 CNN3 FAIM POMC CFAP44 PFKFB4 DAP3 NEMP1 SEMA6C TMPPE FAM162A ABHD18 VPS13B SNF8 MRE11 PISD HMGN1 CD163L1 NELFB HIGD1A SNAPC5 PVRIG SNX2 PPARG TNKS2 MFSD1 NUP88 C1RL RNF215 UFSP1 PARN SPACDR MST1 LY9 HP PPARD PACC1 GNL3 TMEM60 OSBPL6 S100A11 OAS1 HEXIM2 MFSD8 FHIP1A ATF1 DDX31 SLC16A7 NUDT13 IGSF6

Column: 12916_2026_5066_MOESM2_ESM.xlsx-Table_S4_UKBPPP_PWMR-Unnamed_1
Genes (90): BTD PCOLCE PPME1 IL16 SPAG1 LTA SUSD4 SEMA6C EVI5 ACAA1 CACYBP SESTD1 ADD1 SPINK8 CD164 CASP10 CTSS SFTPD TNF CNPY4 CALB1 IDUA MSRA C1RL CLSTN3 KIF1C ASGR2 TANK CTSF RABEP1 EPHB4 SCRN1 BTN3A2 CCS MST1 AMN GUSB TNXB CLEC3B SMPDL3A RABGAP1L PROS1 PRKAR2A S100A11 IGF2R DCBLD2 SUSD2 PRDX5 IL1R2 HSDL2 PAFAH2 RABEPK LRRC37A2 CENPF UXS1 FOXO1 USP8 SERPINC1 PSTPIP2 PAM POMC LAMB1 ZFYVE19 DDR1 APP IL1R1 PRDX6 RNASEH2A ITIH3 SMPD3 STAT2 ACOX1 SERPING1 LCAT SDCCAG8 TPPP3 LACTB2 ANGPT1 IST1 CD86 DECR1 GALNT3 ATP6V1G2 ADAMTSL4 UPB1 PIK3IP1 SPON2 FCRL2 PRDX1 LY9

Column: 12916_2026_5066_MOESM2_ESM.xlsx-Table_S7_ARIC_PWMR-Unnamed_1
Genes (75): EPHB4 ITIH3 STIM1 SERPINC1 AP2A2 ACAA1 GALNT1 COL6A1 USP8 GPX1 CLIC4 PTPRJ PROS1 ADSL IDUA CTSS UXS1 CLN5 DECR1 DNAJC30 ARF4 SMPDL3A SERPING1 PRDX6 DARS1 ANGPT1 SPON2 POR HEXIM2 C1RL OAS1 TNXB MAPK3 HDGFL3 G3BP2 CPNE1 BLVRA POGLUT3 IGF2R GUSB GALNT3 HP CTSF IL16 PAM NEK7 OLFM2 IVD PRDX1 CACYBP PCOLCE CERT1 SFTPD NMB MST1 SMAP1 PEX14 FAIM RPN1 LY9 PTGFRN CTSA IL11RA HOMER2 RHOC IL1R2 CLEC3B BTN3A3 DLK2 PPME1 KLC1 IL1R1 BTD PLXND1 MDH1

Column: 12916_2026_5066_MOESM2_ESM.xlsx-Table_S17_Tier_1-4_summary-Unnamed_2; 12916_2026_5066_MOESM2_ESM.xlsx-Table_S17_Tier_1-4_summary-Unnamed_3
Genes (55): ACOX1 LCAT GALNT3 SPON2 ADAMTSL4 LTA KIF1C SCRN1 EVI5 SMPDL3A TNXB BTD BTN3A2 CTSF TNF IL16 CENPF PPME1 AMN TPPP3 ASGR2 FCRL2 HSDL2 SUSD2 EPHB4 POMC PRDX6 ZFYVE19 FOXO1 PRKAR2A ACAA1 CLSTN3 UXS1 SMPD3 SUSD4 ATP6V1G2 C1RL ITIH3 SPAG1 CD164 CASP10 DCBLD2 APP IDUA RABEP1 PIK3IP1 IGF2R TANK MSRA CNPY4 CTSS CCS PRDX5 S100A11 UPB1

Column: 12916_2026_5066_MOESM2_ESM.xlsx-Table_S23_EAF_matching-Unnamed_1
Genes (55): POMC HSDL2 C1RL CTSF BTD PRDX6 IDUA CASP10 SUSD2 IL16 S100A11 SPAG1 SUSD4 UPB1 MSRA TNF EVI5 PPME1 TANK UXS1 PRKAR2A SMPD3 ZFYVE19 PRDX5 CTSS TPPP3 FOXO1 ATP6V1G2 APP LCAT FCRL2 ITIH3 BTN3A2 CENPF ADAMTSL4 PIK3IP1 TNXB GALNT3 SCRN1 SMPDL3A EPHB4 ASGR2 LTA ACOX1 CD164 CCS CNPY4 CALB1 CLSTN3 SPON2 IGF2R DCBLD2 RABEP1 KIF1C ACAA1
